Paper: PMC7688135
Source: Rummagene, which extracts columns of genes from supplementary tables. Genes are given as human symbols even where the study used another organism, and not in the table's order.

Column: pgen.1009119.s004.docx-3-Gene
Caption: **S4A Table**  Sequences used in this study.(DOCX)  Click here for additional data file
Genes (7): ABCG2, FECH, GAPDH, HMOX1, PKD2, PRKG2, RASGEF1B
